Source: Rummagene, which extracts columns of genes from supplementary tables. Genes are given as human symbols even where the study used another organism, and not in the table's order.

Genes (2201): A4GNT, AACS, ABCA13, ABCC1, ABCC2, ABCC6, ABCC8, ABCD3, ABCG1, ABHD11, ABHD16B, ABLIM1, ABLIM2, ABLIM3, ABO, ABTB1, ABTB3, ACAP2, ACER3, ACKR2, ACKR3, ACKR4, ACP3, ACSBG2, ACSF3, ACSL3, ACSM2B, ACSS1, ACTB, ACTL6B, ACTL7B, ACTL8, ACTL9, ACTN1, ACTR3B, ACTRT2, ADAM10, ADAM12, ADAM22, ADAMTS12, ADAMTS14, ADAMTS17, ADAMTS2, ADAMTS20, ADAMTSL3, ADAR, ADARB1, ADARB2, ADCY1, ADCY3, ADCY7, ADCY8, ADCYAP1R1, ADGB, ADGRA1, ADGRA2, ADGRB1, ADGRF3, ADGRL1, ADIG, ADRA2C, AEBP2, AFF1, AFF3, AGAP1, AGK, AGPAT3, AGRP, AGTPBP1, AGTRAP, AHCYL2, AJAP1, AK3, AK4, AKAP9, AKR1E2, ALDH1A3, ALDH1B1, ALDH3B2, ALDH8A1, ALDOA, ALG10, ALG10B, ALK, ALPP, ALX4, AMN, ANAPC10, ANAPC7, ANGPTL2, ANK1, ANK2, ANKMY1, ANKRD24, ANKRD26, ANKRD30BL, ANKRD46, ANO1, ANO2, ANO4, ANO5, ANP32B, ANXA1, ANXA6, AP1M1, AP2A2, AP3B1, AP3B2, AP3D1, AP4S1, APLNR, APOBEC1, AQP4, ARB2A, ARC, ARF1, ARHGAP23, ARHGAP24, ARHGAP26, ARHGAP27, ARHGAP40, ARHGAP8, ARHGEF1, ARHGEF16, ARHGEF18, ARHGEF19, ARHGEF28, ARHGEF37, ARHGEF4, ARK2C, ARL1, ARL15, ARL4A, ARL4C, ARL6IP5, ARL8B, ARMC2, ARNT, ARNT2, ARPC1A, ARPC5L, ARSA, ARVCF, ASAP1, ASAP2, ASB1, ASB14, ASB2, ASB6, ASB7, ASCC1, ASGR1, ASGR2, ASIC2, ASPHD2, ASS1, ASTN2, ATF7IP2, ATP11B, ATP12A, ATP2A2, ATP5F1B, ATP6V1G3, ATP8B1, AUH, AXL, AZI2, B4GALNT4, BACH1, BATF3, BBS9, BCAS1, BCAT2, BCL2, BCL2L14, BCO1, BEGAIN, BET1, BIN1, BLOC1S6, BMERB1, BOK, BPI, BPIFB1, BPIFB4, BPIFB6, BRD7, BRD9, BRIP1, BSND, BST1, BTBD3, BUB3, C10orf120, C12orf75, C12orf76, C14orf180, C16orf96, C17orf67, C18orf54, C19orf12, C19orf81, C1QB, C1QL1, C1QTNF1, C1orf56, C20orf203, C21orf140, C2CD2, C2CD4C, C2CD5, C3, C3orf22, C4orf17, C6orf52, C7, C7orf33, CA6, CABLES1, CABP1, CABP4, CACHD1, CACNA1A, CACNA1I, CACNA2D3, CACNB2, CACNB4, CACNG1, CACNG2, CACNG4, CADM2, CALB2, CALCR, CALM3, CALML5, CALN1, CALY, CAMK2A, CAMK2N1, CAMSAP1, CAMTA1, CAPN11, CARD11, CASC3, CASP14, CASP7, CASP8, CASQ1, CASZ1, CATSPERD, CBFA2T3, CBLB, CBLN1, CBR4, CCDC138, CCDC141, CCDC182, CCDC188, CCDC198, CCDC200, CCDC38, CCDC63, CCER2, CCL17, CCL20, CCL28, CCN4, CCNA1, CCNA2, CCND2, CCND3, CCSER1, CCSER2, CCT8L2, CD180, CD209, CD226, CD244, CD300A, CD300H, CD300LB, CD40, CD5, CD6, CD82, CD8B2, CD9, CDC16, CDC27, CDCA2, CDCP2, CDH13, CDH2, CDH20, CDH22, CDH23, CDH4, CDH5, CDH8, CDH9, CDHR1, CDK13, CDK6, CDKAL1, CDKL1, CDRT4, CDYL, CDYL2, CEACAM19, CEACAM20, CEACAM4, CEBPD, CELF1, CELF5, CELSR1, CEP128, CEP164, CEP170B, CEP19, CEP192, CEP350, CEP78, CERS4, CES5A, CFAP100, CFAP144, CFAP184, CFAP20, CFAP20DC, CFAP46, CFAP61, CFAP77, CFAP90, CFLAR, CHAC2, CHCHD6, CHD5, CHRFAM7A, CHRNB3, CHST11, CHST8, CHSY1, CIB2, CIITA, CITED2, CITED4, CKS2, CLDN14, CLDN18, CLDN23, CLEC17A, CLIC5, CLMN, CLN3, CLXN, CMAS, CMKLR1, CMSS1, CMTM4, CNDP1, CNGB1, CNIH4, CNKSR2, CNOT4, CNOT8, CNPY1, CNTNAP4, CNTNAP5, CNTROB, COA1, COBL, COG6, COL13A1, COL14A1, COL15A1, COL22A1, COL23A1, COL25A1, COL27A1, COL4A2, COL5A1, COL6A2, COL6A6, COL8A2, COL9A2, COMP, COP1, COPS8, COQ10A, COQ8A, CORO1C, CORO2B, COX4I1, COX5A, CPAMD8, CPN2, CPNE2, CPNE9, CPS1, CPSF4L, CPT1A, CPT1C, CPXM2, CPZ, CRB2, CREBL2, CRHR2, CRIPT, CRISP1, CRMP1, CRTAM, CRYAA, CRYBG3, CRYL1, CSF2RB, CSF3R, CSMD1, CSNK1G2, CSNK2A3, CST1, CST11, CST2, CST3, CST4, CST5, CST7, CST8, CSTPP1, CTBP2, CTDSPL2, CTIF, CTNND2, CTSH, CTSL, CTTN, CTTNBP2, CUL3, CUX1, CWH43, CX3CL1, CXCL12, CXCR4, CXCR5, CYP11B1, CYP11B2, CYP26B1, CYP2F1, CYP4F12, CYP4F2, CYP4F8, CYRIA, CYRIB, DAB1, DAB2IP, DACT2, DAGLA, DAO, DCAF1, DCLK1, DCP2, DCTD, DDAH1, DDHD2, DDR2, DDTL, DDX10, DDX17, DDX31, DDX5, DEFA6, DEFB1, DEFB115, DEFB116, DENND1A, DENND2A, DENND2B, DENND4C, DEPDC1, DFFB, DGKG, DICER1, DIO3, DIRAS1, DIRAS2, DIS3, DIS3L2, DKK4, DLEC1, DLG2, DLGAP1, DLGAP4, DLGAP5, DMRT1, DMRTA2, DMRTB1, DMXL1, DNAH12, DNAH9, DNAJA2, DNAJB6, DNAJC18, DNAJC3, DNER, DNMT3A, DOCK1, DOCK10, DOCK3, DOK7, DPEP1, DPF1, DPH2, DPH7, DPP6, DPP8, DPPA2, DPYSL2, DPYSL4, DRAXIN, DRD1, DROSHA, DSC1, DSC3, DSCAM, DSCAML1, DTHD1, DTNBP1, DTX1, DUSP1, DUSP2, DUSP5, DYNC1I2, DYNLRB1, DYRK1A, DYSF, EBNA1BP2, EBPL, ECE1, EDAR, EDEM1, EDEM3, EDIL3, EDN1, EDN2, EDN3, EEF1A1, EEF1A2, EEF2K, EEPD1, EFCAB5, EFCAB6, EFCAB9, EFHC1, EFHD1, EGFR, EHBP1, EHD2, EIF3D, EIF4G3, EIPR1, ELAC1, ELAC2, ELAVL3, ELF2, ELFN1, ELK3, ELN, ELOC, ELOVL6, ELP3, EMB, EMILIN2, EMX2, ENPP3, ENPP6, ENSA, EPC2, EPHA2, EPHA3, EPPIN, ERAP1, ERBB3, ERC1, ERCC6L2, ERG, ERMARD, ERN2, ESCO1, ESD, ESPNL, ESR1, ESR2, ETV4, ETV5, ETV6, EVC2, EVI5L, EVL, EXOC3L4, EXOC6, EYA2, F11, FA2H, FABP5, FADD, FAF2, FAIM2, FAM117B, FAM135B, FAM13C, FAM149A, FAM161A, FAM163B, FAM167A, FAM169A, FAM184A, FAM193A, FAM194C, FAM204A, FAM20C, FAM222A, FAM240C, FAM3B, FAM3D, FAM53A, FAM78A, FAM81A, FANK1, FASN, FAT2, FBH1, FBLN7, FBN2, FBN3, FBRSL1, FBXL14, FBXO16, FBXO17, FBXO33, FBXO42, FBXO47, FBXO7, FBXW11, FBXW5, FCAR, FCER2, FCGRT, FCMR, FCN1, FEZ2, FFAR2, FGD3, FGF2, FGF3, FGFBP1, FGR, FH, FHAD1, FHIP2A, FHOD3, FIBCD1, FIGN, FLRT1, FLT1, FMN2, FNDC3A, FNDC3B, FNIP1, FOSL1, FOXC1, FOXI2, FOXL1, FRMD1, FRMD3, FRMD4A, FSCN2, FSTL4, FUT2, FXYD4, FZD10, FZD2, FZD8, FZD9, G6PC2, GABBR1, GABBR2, GABRA5, GABRB3, GABRG2, GAL, GAL3ST2, GALNT15, GALNT16, GALNT17, GALNT18, GALNT9, GALNTL5, GALP, GALR1, GAPVD1, GARIN2, GARIN5A, GARIN6, GAS1, GAS6, GATA3, GATA5, GBX2, GCM1, GCNT1, GCNT2, GDF6, GDNF, GET4, GFRA2, GFRAL, GGTLC1, GGTLC2, GHDC, GINS3, GJA4, GLB1L2, GLDC, GLG1, GLI2, GLIS1, GLIS3, GLRX3, GLTP, GML, GMPR, GNA12, GNA14, GNAQ, GNAS, GNLY, GNPTAB, GOLM1, GOLPH3, GOSR2, GOT2, GPA33, GPAM, GPAT2, GPATCH8, GPBP1, GPC1, GPR137B, GPR142, GPR148, GPR155, GPR15LG, GPR173, GPR35, GPR39, GPR52, GPRIN1, GPRIN2, GRAMD1B, GRAMD4, GRB10, GRB2, GREM1, GREM2, GRIA1, GRID1, GRIK3, GRIN2A, GRIN2B, GRK7, GRM4, GRM8, GSC, GSE1, GSG1, GSG1L, GSPT1, GSTT2B, GTF2A1L, GTF2I, GTF2IRD1, GTF3C6, GTSF1L, GUCD1, GYPA, GYPC, GZF1, GZMB, H1-10, H6PD, HACE1, HAO1, HAPLN1, HAPLN3, HAPSTR1, HAUS7, HCN1, HDGFL2, HECTD1, HECTD4, HELLS, HEMK2, HERC6, HERPUD2, HFM1, HGSNAT, HHAT, HINT1, HIVEP3, HMCN2, HMX1, HNF1A, HNF4A, HNRNPD, HOMER1, HOMER3, HPCAL1, HRH1, HRH4, HRNR, HS3ST5, HS6ST1, HSD17B4, HSH2D, HSPA9, HSPBP1, HSPG2, HTR1B, HTR3A, HTRA3, HUS1, HYCC1, HYDIN, HYI, ICA1, ICE1, ICOSLG, ID1, IDE, IDS, IFITM10, IFNA1, IFNL1, IFT43, IFT81, IGF1, IGFBP3, IGLL1, IL12RB1, IL12RB2, IL15RA, IL16, IL17D, IL1R2, IL22RA2, IL27, IL31RA, IL4R, IMPA2, INAFM1, INF2, ING2, INHBB, INKA2, INMT, INPP5A, INSIG1, INSM1, INSR, INTS8, IP6K2, IPCEF1, IPO5, IQGAP2, IQSEC1, IQSEC3, IRF4, IRX1, IRX5, IRX6, ISCU, ISYNA1, ITFG1, ITGA11, ITGAM, ITGB1, ITGB1BP1, ITGB2, ITGB6, ITGBL1, ITIH3, ITPKA, ITSN1, JADE2, JAG1, JAKMIP1, JARID2, JCAD, JMJD1C, JPH2, JPH3, KANK1, KANK4, KANSL2, KAT14, KATNB1, KAZN, KCNA3, KCNA5, KCNAB2, KCNB1, KCNC1, KCNF1, KCNH2, KCNIP1, KCNIP2, KCNIP3, KCNIP4, KCNJ12, KCNJ15, KCNJ18, KCNJ6, KCNK9, KCNMA1, KCNN4, KCNQ1, KCNQ2, KCNQ3, KCNS1, KCNT1, KCNU1, KCNV2, KCTD15, KCTD16, KCTD17, KCTD3, KDM2A, KDM4B, KDM4C, KDM8, KIAA0040, KIAA0825, KIAA1217, KIAA1586, KIF14, KIF17, KIF1B, KIF21B, KIF23, KIF26A, KIF2B, KIF4B, KIF5C, KIF6, KIR2DL4, KISS1, KIT, KIZ, KL, KLC3, KLF18, KLF2, KLF6, KLHDC7A, KLHL26, KLHL29, KLHL36, KLHL38, KLK1, KLK2, KLK5, KLRG1, KMT2C, KNDC1, KPNA6, KRIT1, KRR1, KRT14, KRT77, KRTAP5-11, KSR2, KYNU, LAMC3, LAPTM4B, LARP1B, LARS2, LBHD2, LBP, LCK, LCN12, LDLRAD3, LDLRAD4, LDLRAP1, LEP, LEPR, LEPROTL1, LGALS7B, LGI4, LGMN, LGR6, LHFPL7, LHX4, LHX5, LHX8, LIG4, LIMCH1, LINGO1, LINGO2, LIPI, LITAF, LIX1, LMBR1, LMF1, LMLN, LMTK3, LOC102724652, LOC124900286, LOXHD1, LPA, LPAR1, LPP, LRATD2, LRCH1, LRCH3, LRCH4, LRFN2, LRRC18, LRRC27, LRRC30, LRRC37A, LRRC37A3, LRRC39, LRRC4C, LRRC7, LRRC74A, LRRC9, LRSAM1, LSM14A, LSM3, LTBP1, LUZP2, LY6D, LY6H, LY9, LYPD1, LYPD4, LYPD5, LYPD6B, LYRM1, LZTS1, MACF1, MACROD1, MAD2L1, MAEA, MAFB, MAG, MAGEB17, MAGEL2, MAL, MALRD1, MAMDC2, MAN1C1, MAN2A1, MAN2B2, MANF, MAP1LC3B2, MAP2K3, MAP3K10, MAP3K19, MAP3K21, MAP3K4, MAP3K8, MAP4, MAP7, MAPK6, MAPKAP1, MAPKAPK2, MARCHF10, MARCHF8, MASP2, MB, MBD3L1, MBOAT1, MBP, MBTPS1, MC5R, MCF2L, MCFD2, MCM5, MCOLN2, MDGA2, MDH1, MED30, MED6, MED9, MEF2C, MEGF6, MEI4, MEMO1, MERTK, MESP1, METTL9, MEX3D, MFGE8, MGAM2, MGAT5, MICAL3, MICALL2, MIEF2, MIER2, MINAR1, MINDY2, MINDY4, MINPP1, MLLT1, MLLT10, MLPH, MLYCD, MMAA, MMP24, MMP8, MN1, MOB2, MOB4, MPC1, MPHOSPH6, MPP2, MPZ, MRAP, MRGPRF, MRGPRX1, MRGPRX2, MRM1, MROH2B, MROH5, MRPL11, MRPL15, MRPL23, MRTFB, MS4A4A, MS4A6A, MSC, MSL2, MSR1, MSRA, MTBP, MTDH, MTERF1, MTIF3, MTSS1, MUC20, MUC3A, MUC4, MUC5AC, MUC5B, MUC6, MVK, MXRA8, MYBL1, MYBPC3, MYBPHL, MYEOV, MYH9, MYLIP, MYLK3, MYO16, MYO18A, MYO18B, MYO1D, MYO1F, MYO7A, MYT1, MYT1L, N4BP1, NAA11, NAALADL2, NACA2, NAIF1, NATD1, NAV1, NAV2, NAV3, NBAS, NBPF15, NBPF6, NCALD, NCAPG2, NCK1, NCK2, NCKAP5, NCOR2, NCR1, NDE1, NDRG1, NDRG3, NDUFA12, NDUFAF6, NDUFAF8, NDUFV2, NEDD9, NEGR1, NEK10, NELFCD, NEU2, NEXN, NFATC1, NFATC2, NFIA, NFIC, NFIX, NFYC, NGEF, NHSL1, NIBAN1, NID1, NINL, NIPSNAP3B, NKG7, NKX1-1, NLGN1, NLRC3, NLRC5, NMNAT1, NMRK2, NMUR1, NOC4L, NOD2, NOG, NOL4L, NOL8, NOS1, NOS3, NOVA2, NPAT, NPFFR1, NPFFR2, NPIPA7, NPLOC4, NPS, NPTX1, NPTX2, NPY, NPY2R, NPY4R, NR1D1, NR2C2AP, NR5A1, NRARP, NRP1, NRSN1, NSG2, NSL1, NSMCE3, NSUN6, NTF3, NTMT1, NTN5, NTRK3, NUB1, NUBP1, NUDCD1, NUFIP2, NUP160, NUP214, NUS1, NWD1, NXNL2, NXPE3, NYAP2, OAT, OAZ2, OAZ3, OCA2, OCIAD1, ODAD1, OGDH, OGDHL, OLFM1, OLFM4, OLFML3, ONECUT1, ONECUT3, OPCML, OPN4, OPRL1, OPTC, OR10AD1, OR11H12, OR4C46, OR4K2, OR52L1, OR5B17, OR5B2, OR5K4, OSBPL2, OSBPL5, OSBPL8, OTOA, OTOF, OTOS, OTUB1, OTUD7A, OVCH2, OVOL2, OXER1, PACRG, PAFAH1B1, PALD1, PALLD, PARK7, PARVG, PATJ, PAX5, PAX8, PBX3, PCBP3, PCCB, PCDH15, PCDH7, PCGF6, PCIF1, PCMTD1, PCNT, PCNX4, PCP4, PCSK1, PDCD1, PDCD1LG2, PDCD6IP, PDE10A, PDE1C, PDE2A, PDE3A, PDE4A, PDE4DIP, PDE6B, PDE8A, PDE9A, PDGFA, PDLIM1, PDLIM5, PDPR, PDXDC1, PDYN, PDZRN3, PENK, PEPD, PERM1, PERP, PEX14, PFDN1, PFKFB3, PFKP, PGAP2, PGBD2, PGCKA1, PGD, PGM1, PHACTR1, PHACTR3, PHAX, PHF3, PHGDH, PHLDA1, PHLDB1, PHLPP1, PHTF2, PHYKPL, PIAS1, PIAS4, PIEZO2, PIGK, PIK3C2A, PIM1, PIRT, PITRM1, PIWIL1, PKD1L1, PKD1L2, PKD2L2, PKN2, PKP1, PLA2G2A, PLAAT2, PLAUR, PLCE1, PLCG2, PLEKHA2, PLEKHD1, PLG, PLK5, PLLP, PLS1, PLSCR4, PLVAP, PLXNA2, PLXNA4, PMAIP1, PMEPA1, PML, PNMA6E, PNPLA1, PODN, PODXL, POLD2, POLL, POLQ, POM121L12, PON1, POTEA, PPARD, PPARGC1A, PPARGC1B, PPDPFL, PPIF, PPM1D, PPM1E, PPM1H, PPP1CC, PPP1R12B, PPP1R14A, PPP1R14C, PPP2R2C, PPP2R5C, PPP4R1, PPP5C, PPP6R1, PPP6R2, PPP6R3, PRAP1, PRCD, PRDM1, PRDM10, PRDM13, PRDM15, PRDM8, PRDX1, PREX1, PRG4, PRICKLE2, PRIMA1, PRKAG2, PRKD1, PRKDC, PRKX, PRLH, PRLHR, PRLR, PROK2, PROKR2, PRORP, PRR14L, PRR16, PRR22, PRR23E, PRSS3, PRSS35, PRSS48, PRTFDC1, PSAP, PSAPL1, PSAT1, PSD, PSD2, PSIP1, PSMB1, PSMC2, PSMD4, PSMG1, PSPC1, PTCH1, PTCHD4, PTGER2, PTGFR, PTGIS, PTGS1, PTH1R, PTP4A2, PTPN1, PTPN2, PTPN20, PTPN5, PTPRG, PTPRS, PUM1, PUM2, PWWP2B, PXDC1, PXDN, PXDNL, PXT1, R3HCC1L, R3HDM2, RAB11FIP2, RAB11FIP4, RAB1A, RAB28, RAB33B, RAB37, RAB7A, RABGAP1L, RABGEF1, RAD54L, RAG2, RALB, RALGAPB, RALGDS, RALYL, RAMP1, RAN, RANBP6, RAP1GAP, RAP2A, RAP2B, RARB, RASA3, RASD2, RASGEF1A, RASGEF1B, RASGRF1, RASGRF2, RASL10B, RAX2, RBFOX1, RBFOX3, RBM25, RBM47, RBPJ, RBPJL, RBX1, RCL1, RCOR1, RD3, REELD1, REL, REPIN1, RET, RFC3, RFK, RFPL3, RFTN1, RFX2, RGCC, RGMA, RGMB, RGS10, RGS12, RGS3, RGS7, RGS9, RHBDD2, RHOA, RHOU, RHPN1, RIF1, RILPL1, RIMBP2, RIMS1, RIOK2, RIOX2, RIPK4, RIPOR2, RMC1, RNASET2, RND3, RNF112, RNF130, RNF157, RNF186, RNF212B, RNF213, RNF216, RNF32, RNF4, RNFT2, RNGTT, ROCK1, ROCK2, ROR2, RPAIN, RPH3A, RPL24, RPL29, RPL35A, RPL38, RPN1, RPRD1A, RPS27, RPS29, RPS6KA2, RPS6KA5, RPTOR, RREB1, RSF1, RSPO3, RSPO4, RSRC1, RSU1, RTBDN, RTP3, RTP5, RUFY4, RUMY4, RUNDC3B, RUNX1, RUNX2, RXRA, RYBP, RYR1, S100B, S1PR3, SALL1, SALL3, SAMD13, SAMD9, SAP130, SARDH, SAT2, SBK3, SCAF11, SCAF4, SCAPER, SCARA5, SCARB1, SCARF2, SCCPDH, SCGB1D1, SCGB1D2, SCGB2A2, SCGB2B2, SCGB3A1, SCLY, SCML4, SCN11A, SCN4B, SCN7A, SCNN1B, SCNN1G, SCRG1, SCYL2, SDC1, SDK1, SDK2, SDR16C5, SDR9C7, SDS, SEC11A, SEC14L1, SEC14L3, SECISBP2, SEL1L3, SELENON, SEMA4D, SEMA6B, SEMA6D, SEMG1, SENP5, SENP8, SEPTIN5, SEPTIN9, SERINC5, SERPINA12, SERPINA2, SERPINA5, SERPINA9, SERPIND1, SERPING1, SERPINI2, SET, SETX, SEZ6L, SFMBT2, SFSWAP, SFTPB, SFTPD, SGCD, SGPP2, SH2B3, SH2D4B, SH3BGR, SH3BP4, SH3PXD2A, SH3TC1, SHANK2, SHB, SHC2, SHH, SHISA6, SHISA7, SHISAL1, SHISAL2A, SHLD1, SIL1, SIN3A, SIN3B, SIPA1L1, SIPA1L3, SIRPA, SIRT4, SIRT5, SIX4, SKIC3, SLA, SLC12A8, SLC13A4, SLC13A5, SLC15A4, SLC16A14, SLC16A5, SLC17A9, SLC18A2, SLC19A1, SLC1A3, SLC22A12, SLC22A7, SLC28A3, SLC2A10, SLC2A4, SLC2A5, SLC2A6, SLC2A9, SLC35A3, SLC35D1, SLC35D2, SLC35F2, SLC35F3, SLC35F4, SLC35H1, SLC37A3, SLC38A10, SLC44A1, SLC45A1, SLC45A4, SLC46A2, SLC49A4, SLC4A3, SLC4A5, SLC4A7, SLC5A11, SLC6A15, SLC6A3, SLC71A1, SLC7A10, SLC7A13, SLC8B1, SLC9A1, SLC9A3, SLC9A9, SLCO1A2, SLCO3A1, SLFN11, SLFN13, SLPI, SLURP1, SLX4, SMAD2, SMAD6, SMAD7, SMARCA2, SMCHD1, SMG6, SMIM17, SMIM24, SMNDC1, SMOC2, SMOX, SMURF2, SNAI2, SNCAIP, SNIP1, SNN, SNORC, SNPH, SNRNP40, SNRPD2, SNRPE, SNTG1, SNX16, SNX18, SNX32, SORBS2, SORCS3, SORL1, SOWAHC, SOX1, SOX9, SP100, SP3, SPAAR, SPACA9, SPAG9, SPATA16, SPATA18, SPATA3, SPATA6, SPATC1, SPG11, SPI1, SPIN4, SPMIP1, SPMIP3, SPOP, SPPL2B, SPRED2, SPRING1, SPRY2, SPRY3, SPSB1, SPTY2D1, SQOR, SRC, SRD5A2, SRL, SRP19, SRPK2, SRPRB, SRRM4, SSH3, SSTR5, SSX2IP, ST18, ST8SIA1, STAC2, STAG1, STAP2, STARD6, STARD8, STARD9, STAU2, STC2, STH, STK10, STK25, STK32B, STON2, STRBP, STT3B, STUM, STX1A, STX3, SUDS3, SULF1, SULF2, SULT2B1, SULT4A1, SUMF1, SUMO4, SUN1, SUN3, SURF4, SUSD1, SUZ12, SV2B, SVIL, SYBU, SYCE1, SYF2, SYK, SYNDIG1, SYNJ2, SYNPO, SYT14, SYT2, SYT4, SYT6, SYT8, TAB2, TAC4, TACC1, TACR3, TAF11, TAFA1, TAFA5, TAMM41, TAOK1, TARS1, TAS1R2, TAS2R40, TBC1D16, TBC1D2, TBC1D3C, TBC1D3E, TBCEL, TBL1X, TBL2, TBX21, TBX3, TBX5, TBXA2R, TBXAS1, TCERG1L, TCF20, TCIM, TCP10L, TCP11, TCTN1, TCTN2, TDRD1, TDRD15, TDRD3, TECPR1, TECRL, TECTA, TEKT2, TENM2, TENT4B, TENT5C, TERB1, TERF1, TESK1, TEX10, TEX14, TEX29, TEX51, TFAP2C, TFAP2D, TFCP2L1, TFDP1, TFF3, TG, TGM3, THBS2, THNSL2, THRAP3, THSD1, THSD7A, THY1, TIAM1, TIFAB, TIMM22, TINCR, TIPE1, TLK2, TLR10, TLR2, TLR4, TLX3, TMC5, TMC6, TMEM108, TMEM114, TMEM119, TMEM120B, TMEM130, TMEM132B, TMEM132D, TMEM135, TMEM144, TMEM156, TMEM170B, TMEM177, TMEM179, TMEM18, TMEM200C, TMEM221, TMEM225, TMEM233, TMEM238L, TMEM242, TMEM244, TMEM250, TMEM255B, TMEM270, TMEM38B, TMEM41A, TMEM41B, TMEM45B, TMEM50B, TMEM52, TMEM72, TMEM74B, TMEM91, TMEM98, TMOD3, TMPRSS12, TMPRSS6, TMPRSS9, TMSB10, TNFRSF19, TNFSF18, TNFSF8, TNFSF9, TNNT3, TNP1, TNP2, TNRC6A, TNRC6C, TOB1, TOM1L1, TP53I11, TPCN2, TPD52, TPK1, TPM4, TPO, TPTE, TRA2A, TRA2B, TRABD2A, TRABD2B, TRAF3IP3, TRAK1, TRAPPC10, TRIB1, TRIM2, TRIM32, TRIM33, TRIM36, TRIM37, TRIM42, TRIM48, TRIM49B, TRIML1, TRMU, TRPM2, TRPM4, TRPM5, TRPM7, TRPV3, TRPV4, TRPV6, TSEN15, TSHZ2, TSHZ3, TSN, TSPAN5, TTC6, TTLL1, TTLL2, TTLL5, TTYH1, TUBA1A, TUBA1B, TUBGCP3, TUSC1, TWIST2, TXLNB, TXNDC2, TXNL1, TXNRD2, UBAC1, UBALD2, UBASH3A, UBASH3B, UBE2E1, UBE2F, UBE2K, UBE2QL1, UBE2V1, UBE2V2, UBE2W, UBE3C, UBE4B, UBIAD1, UBR2, UBXN7, UCK1, UCN3, UFL1, UFM1, UFSP2, UGT3A2, UNC13A, UNC45B, UNC5A, UNCX, UPF1, UPK3A, UQCC5, URI1, UROC1, USH1C, USO1, USP28, USP29, USP35, USP42, USP43, USP48, UTF1, UTP4, UTS2, UVSSA, VAC14, VANGL1, VAPA, VAV1, VAV2, VCX3A, VEGFA, VGLL4, VIPR1, VIPR2, VKORC1L1, VN1R5, VPS13C, VPS35L, VPS45, VPS8, VSTM2B, VSTM2L, VWC2, VWCE, WASF2, WBP2NL, WDFY4, WDPCP, WDR20, WDR27, WDR4, WDR45B, WDR5, WDR89, WFDC1, WHRN, WNK2, WNT3A, WNT7A, WNT7B, WSCD2, WWC2, WWP2, XBP1, XKR4, XPNPEP1, XPO4, XPR1, XRCC5, YBX1, ZAN, ZAR1L, ZBTB14, ZBTB18, ZBTB40, ZBTB8A, ZC3H11D, ZC3H6, ZC3H8, ZDHHC11, ZDHHC18, ZDHHC21, ZDHHC7, ZFAND5, ZFAND6, ZFP36L2, ZFP90, ZFR, ZGPAT, ZIC3, ZMAT3, ZMAT4, ZMIZ2, ZMYM2, ZMYM4, ZMYM5, ZNF114, ZNF12, ZNF155, ZNF180, ZNF239, ZNF25, ZNF250, ZNF287, ZNF32, ZNF385B, ZNF407, ZNF423, ZNF436, ZNF454, ZNF469, ZNF491, ZNF506, ZNF510, ZNF536, ZNF557, ZNF562, ZNF579, ZNF585A, ZNF596, ZNF605, ZNF611, ZNF626, ZNF66, ZNF664, ZNF680, ZNF691, ZNF703, ZNF704, ZNF707, ZNF714, ZNF716, ZNF728, ZNF778, ZNF785, ZNF836, ZNF92, ZNRF4, ZP4, ZSWIM4, ZSWIM5, ZXDA, ZZZ3
Column: 41467_2019_9970_MOESM4_ESM.xls-interesct_212_214_215_broad_d0-Nearest_Ensembl
Caption: Chromatin immunoprecipitation followed by deep sequencing (ChIP-Seq) was performed with an anti-CSF-**1**  Supplementary Data 1

Paper: PMC6486619 (part 5 of 8)
